Source: Rummagene, which extracts columns of genes from supplementary tables. Genes are given as human symbols even where the study used another organism, and not in the table's order.

Genes (8): TGFBI, GRB10, APLN, OLR1, CLCA2, S100A9, DKK1, ANGPTL4
Column: jcav10p4902.nxml--Gene
Caption: for identification as short tandem repeat (STR). The cells were cultivated with DMEM containing **1**  PCR primers used in this studyTGFBIS100A9ANGPTL4OLR1CLCA2KI-6DKK1GRB10APLNβ-actinsgRNA

Paper: PMC6775518
